Paper: PMC7671503
Source: Rummagene, which extracts columns of genes from supplementary tables. Genes are given as human symbols even where the study used another organism, and not in the table's order.

Column: pgen.1009071.s016.xlsx-S5_Fig-Unnamed_260
Caption: GO term mapped to the candidate list provided. Raw data underlying graph given in **S7 Table**  Raw data underlying Fig 2, Fig 4, Fig 6, S1 Fig, S3 Fig, S5 Fig and S7 Fig.(XLSX)  Click here for additional data file
Genes (6): AGO1, DBF4, RPS20, RPS3, SMC1A, TIMM8A
